Paper: PMC9098837
Source: Rummagene, which extracts columns of genes from supplementary tables. Genes are given as human symbols even where the study used another organism, and not in the table's order.

Column: fcvm-09-887838.nxml--m6A_regulator
Caption: of the roles of m6A regulators in different types of CVDs and corresponding mechanisms (**Table 1**)  The roles of m6A in cardiovascular diseasesMETTL14METTL3m6A-SNPsMC4R m6A-SNPALKBH5FTOWTAPMETTL3 ALKBH5YTHDF2IGF2BP2
Genes (8): MC4R, IGF2BP2, FTO, METTL14, WTAP, YTHDF2, ALKBH5, METTL3
